Gene lists read by software from the paper's tables and supplementary files (Rummagene). Names were converted to human gene symbols, whatever the organism studied; row order is not kept.

Genes (57): RAB3B MEGF6 COL6A2 GSR NELL2 CACNA1H TMEM229B KAZN TSNARE1 FLOT1 DEFB119 MYO16 KATNAL2 SLC16A9 SATB2 MPL CYSTM1 ADAMTS2 COX6A2 MRRF UBE2H KLHDC9 ENGASE HAND1 ISG15 LRRFIP1 ARID1A CELSR3 GJA8 NSG2 B4GALT2 CRYAA FARP1 PAK1 PLEC CHAC1 PTPRN2 ARID4A PALM PTPRCAP CPLX1 CDH6 PAK4 ING5 CACNA2D4 LIMK2 FDXR SPTBN1 KCTD2 ALDH16A1 ALS2 MTHFR ULK4 PHLDB3 EXOC1 SLC6A5 ZNF714
Column: 12864_2024_11136_MOESM1_ESM.xlsx-TableS1_EWAS_16S_LLD_NTR-Unnamed_7

Genes (13): ZNF362 SGCE EN1 MAF CDC42BPB VPS53 NUDT12 PAX9 SLC15A4 SEMA6D KIF13A FOXO6 ADGRB1
Column: 12864_2024_11136_MOESM1_ESM.xlsx-TableS2_EWAS_shotgun_taxa-Unnamed_7

Paper: PMC11660878
